Paper: PMC9827562 (part 4 of 5)
Gene lists read by software from the paper's tables and supplementary files (Rummagene). Names were converted to human gene symbols, whatever the organism studied; row order is not kept.

Column: EMBR-24-e55345-s012.xlsx-SE_ARID1B-Unnamed_1
Caption: ARID1A and ARID1B, respectively, as compared to the scramble siRNA‐treated cells (Fig 5G; Dataset **EV6**)  Dataset EV6  Click here for additional data file
Genes (794): CEP57L1 RDH13 ACOT9 LGMN HNRNPC ST3GAL6 TUT4 SRSF2 CHD6 PKM ACAP3 RPUSD4 ARNT CNEP1R1 P4HA1 EIF4H LSM14A COMTD1 NADSYN1 SMC4 CEP68 DHX34 EMC8 IRF3 RAD1 POP4 U2SURP UQCC6 POLA1 TOP1MT ANAPC10 GATAD2A MNAT1 DCLRE1B ZNF92 SPATA18 SRSF6 ELP2 EOGT CLSTN1 FSAF1 TOP6BL UFD1 NCOA1 ALG13 COPB2 GPR155 PDCD5 YBX3 GTPBP1 NOP56 FUS DDX17 ARHGAP23 SPAG9 INF2 ENPP5 NAXD CFAP119 PPP1R13B USP32 SEC11A ADD3 WWP1 PUSL1 DPCD URI1 FANCL ZNF518A ATXN3 AKR1A1 POLB RSRC2 CDK2 DDX39A PKD2 SNRNP25 HNRNPH1 HDAC7 AGTPBP1 NPHP4 KHDRBS3 IFT172 ARFGAP1 ARHGAP22 MRPL43 HMMR TCTN1 TMCC1 TMEM222 ATP1B3 TRMT2B AGFG2 TEX30 MFN2 KDM6A TMEM41A PPHLN1 PAQR3 SLK ZHX1 OARD1 BEX3 PSMG4 BTN2A1 ZSCAN31 TCF3 JARID2 TSEN15 NADK STXBP4 CADM1 ASPH ARHGAP39 CAMTA1 REEP4 RSRP1 SLC4A11 DDX3X ISOC2 ARPC4 ZC3H14 HIGD1A NASP CWC25 ETS2 PDE8A MVD L3HYPDH ZNF236 CASP7 BIRC5 RBM6 IL17RE NOL8 MMAB ACACA LYPLA1 GLUL ITPRID2 TPD52L1 SDR39U1 TSR3 NEIL1 SEPTIN2 ZCCHC8 ZNF195 CRYL1 RWDD1 VCAN MICU3 LATS1 MEIS1 HNRNPR TIMM8B BOD1 DLGAP5 ZNF708 NADK2 ZFAND1 MARK2 THNSL2 ENOSF1 ERCC8 STAC SLIT2 SLC9D1 ZNF324B AP2M1 COPS3 PPDPF HM13 BBS5 HAPLN3 PARP8 FNTB PHPT1 ALG11 CRELD1 CCDC34 EPHA10 TMPO CDK16 MAZ SAT2 FANCI SHMT2 BCL2L13 AXIN1 AGRN ELOC PTCD3 PNISR STX16 DPH7 MARVELD2 SLC44A3 ZFAND4 PPP2R5C EFL1 BAG6 TEAD1 PUF60 BLOC1S5 DENND10 SNAPIN DHX9 ZNF529 LUC7L AP1S2 POMT2 ABCD4 TOP3B SREBF1 UBE2G2 RIBC1 ASIC3 ATAD5 LMAN2L CCAR1 CHEK1 TIMMDC1 HNRNPD RPS9 DZIP1L NME4 UBE2D1 POLG CDC45 METTL15 DDX5 KIAA0753 USP8 EFCAB14 MRPS18C MAGOH SMAD7 FNBP4 DPP9 METTL6 UBXN11 RBM23 ATAD3B TEDC2 CHKA TRAPPC12 TERF1 NRN1 YDJC CALM2 CARM1 ORC4 MARCHF7 TTC6 LEF1 LACC1 TRMU TMEM263 NAE1 ACIN1 RLIG1 PPIL3 RAD51C FAM219B SRRM2 WHR1 RPS24 ZNF559 SLC9A7 NOP58 PSPC1 KAT5 RBM41 CHAF1A AFMID PRELID3B ASPM VAPB SENP5 SF1 SZRD1 MPI WDR45 EBPL HEATR3 CDC25B MRPL1 FAM135A POLR3GL EED CCDC14 HNRNPDL UBA1 UBE2F EIF4G2 CENPU NAT9 MLLT3 FUZ B9D1 RBM3 RBM34 NMT2 UNK TIPIN LDAH POLDIP3 STK38L COG4 ISL2 TMEM234 ARID3B SETD3 EIF4A2 ANKRD6 FLNA NPEPPS NDUFV3 RAD52 DMAP1 LCA5L PCCA C5orf34 METTL27 VPS29 ABHD10 FAHD2A SKA2 SLC25A35 TSNAX ARHGAP12 GET1 ZMPSTE24 EZH2 BBS4 PIKFYVE SCML1 FBXO9 ZNF711 RECQL ECT2 ACYP1 PRP4K EEF1B2 DGUOK CPAP EFHD2 MEIS2 EXOC6 MGME1 TRNAU1AP SMARCD1 CDA VTI1B ARHGAP21 ALKBH3 PRRC2C ENDOV FIS1 NVL CENPT DDX46 DDB2 MAP3K3 IST1 SH3YL1 SGCE CDK5RAP2 PXDC1 FXR1 DNAJC5 BCOR MPC1 CMC2 CENPE SEPSECS ZNF207 ZSWIM7 PSMA3 DPM1 WASHC3 IKBIP RCC1 LSM14B TMEM94 PPP6C PLEKHG2 LETMD1 CARS2 AK2 ERICH1 BMAL2 RASEF XRCC3 UBP1 ADGRL2 TMEM126A PRPF40A VPS4B NREP ADGRB2 INTS6L PSMG1 CAPN7 FAM184A EIF3K PTPN20 HTRA2 MCM3 PSPH MRPL22 SREK1IP1 SETD4 CSPP1 NEK1 FDPS BKGD WDR45B UBE2B KCTD15 SREBF2 SON NT5C2 HSPA12A SLC2A8 UQCRB TPD52L2 FAM193B SYT14 RAB1A C1orf52 SGCB PARL FERRY3 RFFL LARP1 RNF10 C6orf141 SRSF7 AASDH RPS3 MRRF MACF1 UBE2E1 DENND4A BRSK2 NSRP1 FAM221A RIF1 SRRM1 PALM INSIG1 LRRC75B ANKRD37 BTBD1 WDHD1 KTN1 IFTAP WDR62 LUC7L3 MAP2K7 KNSTRN FBRSL1 MYO5B CAPN15 SLC35D2 B3GALNT2 LTBP3 MAP3K4 DAZAP1 THOC5 SRSF3 FGFR1OP2 KATNBL1 DMAC2 TRIM11 MBD1 PWWP2A HRAS RIC3 CNIH4 FASTK MRPL48 TSG101 RUFY1 PI4KB ZNF7 SUOX DBR1 BRD10 CSNK1E BICRAL COL13A1 PIGQ DCAF4 SMARCA1 SLC71A2 GOLIM4 IMMP1L SPTAN1 CEP72 FBXO44 ABRAXAS1 PDE8B LCORL PRR5L IMPA2 SYCP2L SLC25A33 TMEM106C OS9 SAT1 GOLGA4 HPS1 REXO2 RBM5 ELAVL2 MAPK8 TARBP2 ANXA11 VWDE PHF20L1 RTN4 ZNF326 BCLAF1 BCORL1 PPP6R3 TYK2 POLR2E GPBP1L1 CXXC1 MAX RPUSD3 TTL TELO2 JMJD8 SRP9 RCOR3 ZNF707 SUGP2 ZFR FN1 NEIL3 FHOD3 SLC75A1 NSD2 SRSF1 CELF1 BUD23 SLC3A2 CCNL2 CENPX DIS3 IKBKB TMEM168 ITCH TAF11 METTL26 CSNK2A1 RASSF3 AGTRAP GSS PPP4R3B VEZT DNAH14 ANKRD9 CAST SYNE2 RBM10 PPP4R1 PLD3 CPM ADPGK PPM1A MRPL18 SUZ12 FNIP2 QRICH1 SLC25A29 ZNF300 NUP58 ZNF664 SLC44A1 SRRT COL4A4 ZNF559-ZNF177 INIP RPL17 ZNF225 TRAF4 SNX15 HMGN3 PASK SDHAF3 RARS2 TXNDC11 SNAP23 THUMPD1 MAGOHB TSR1 GTPBP10 AFDN CCDC112 UBE3A ZNF43 BPTF WNK1 DEDD2 PTPN13 RIMKLB TRA2A EXOC7 ZNF140 UNC119 RFC5 AGPAT2 WDR73 EME1 ANKRD49 EFNA5 SIM2 ATP6V1H ACTN4 SUPT16H RERE RDM1 PPFIA1 MORF4L2 FANCM PDE9A LAS1L UBA2 WAC CSNK1D N4BP1 MTFR1L UBXN6 PDK1 NCOR1 ZNF618 RTN3 STK25 KXD1 SREK1 IQCH GEMIN6 MAEA NEU3 ZBTB24 ZNF394 PXMP2 TTLL7 GRIP2 MLST8 PACSIN2 NIN HELZ SMAD4 CCDC18 AKAP8L ASNS GPBP1 SETD5 NEMP1 MON1A MATR3 NUP54 VCL GPR157 SLC50A1 ABCC10 VPS41 ADGRG6 PAM16 EML6 NUCB2 GRB7 BECN1 MARK3 HNRNPM BCAS3 PWWP3A GRB10 ENOPH1 MFF PRPF39 BROX NDRG4 RAB25 VPS26A MAP3K6 SH3BP2 ZNF507 QARS1 DCUN1D5 KIF23 EPB41 PIGH SUMF2 HES7 EMC10 PRPSAP2 MMS22L ST3GAL1 REV1 SYNGR2 UVSSA KLC1 UBE2R2 ASPSCR1 DNAAF2 SLC48A1 MRPS2 XPO1 PTPMT1 POLE2 DNAJC10 COQ3 VPS26C DYNC2H1 ATP5F1C MCOLN3 MANBAL APPL1 SMG7 PDK3 KLHL2 CDC25A CR2 THEM4 XPO7 SQSTM1 WDR35 USP10 ZNF3 MELK TRIM35 OCIAD2 IDI1 POFUT2 APLP2 HMGCS1 FANCA RANBP3 FAM133B ZNF410 NTMT1 HDAC1 SMARCC2 SLC33A1 SPG7 CDC16 SCRIB CPNE1 TATDN2 PIGP HSDL2 SGSM2 FGFR1 MRPL55 NDUFAF2 SNX14 RAB9A DPYSL4 SAP30BP RHOT1 DHX30 MTCP1 UBTF PPP1R35 GORAB SPART TMEM218 DNAJC19 CHCHD7 ZFTA ANAPC16 PRDM2 DNAJC7 MIX23 SGSH GLB1 SLC35B3 AURKA PPP4C L3MBTL4 PARP6 OLA1 STK33 MTA1 TUBB3 MYO19 PACRGL UBE2V1

Column: EMBR-24-e55345-s012.xlsx-SE_ARID1B-Unnamed_2
Caption: ARID1A and ARID1B, respectively, as compared to the scramble siRNA‐treated cells (Fig 5G; Dataset **EV6**)  Dataset EV6  Click here for additional data file
Genes (792): RPS9 AKAP8L PI4KB LDAH SETD5 RNF10 REXO2 PRPF40A DYNC2H1 THUMPD1 NPHP4 IST1 AGPAT2 ANKRD37 UBA1 ISL2 DDX3X CAPN15 ABCD4 GTPBP1 ZFTA ANAPC16 RBM10 CHCHD7 TMCC1 COMTD1 SLC33A1 RPS3 UNC119 POP4 ZNF708 STXBP4 TUBB3 ASPSCR1 BEX3 YDJC PPP4C GATAD2A ZNF92 VPS26C GRIP2 RWDD1 TRAF4 PHF20L1 FBXO9 NREP TXNDC11 REEP4 FBRSL1 BTN2A1 HM13 SQSTM1 LGMN MORF4L2 PPP2R5C MAP3K3 MEIS1 MICU3 COQ3 ETS2 PASK SKA2 ISOC2 PDCD5 AK2 LUC7L HNRNPDL MRPL18 BIRC5 FNBP4 RIMKLB CARS2 BTBD1 MARK2 LCA5L VPS29 MCM3 TSR1 HIGD1A WDR73 USP32 RSRP1 DDX39A ATP6V1H SRRT MATR3 FBXO44 EIF3K TMEM222 WASHC3 OLA1 KHDRBS3 SUMF2 FAM135A CENPX SLC25A35 KNSTRN MLST8 HTRA2 POLR3GL FANCL DNAH14 EFHD2 DMAC2 CCNL2 EFCAB14 ZNF394 ARHGAP22 GLUL TMEM168 ERCC8 RDM1 PRPSAP2 CDA MANBAL CALM2 MAGOHB LEF1 SRSF6 BLOC1S5 MIX23 CDK16 BCAS3 CAST RIF1 MRPL22 DPYSL4 ZBTB24 ITPRID2 FASTK RPUSD4 IKBIP ZNF236 PUF60 SZRD1 TRMU ZCCHC8 DCLRE1B MELK NADK TEDC2 NADK2 PIGH MAGOH UBE3A DDX46 AASDH THEM4 MTA1 SDR39U1 SYNGR2 NT5C2 L3HYPDH TRA2A NOL8 ANAPC10 UBE2F POLR2E BAG6 EME1 ELOC HSPA12A MFN2 TPD52L2 DGUOK SLC35B3 ZNF195 DDX17 OARD1 PTPN20 ZNF324B LAS1L TSNAX ZSCAN31 LARP1 INSIG1 HNRNPC RCOR3 LETMD1 FSAF1 FXR1 ALG11 SREK1 EMC10 FNTB HMGCS1 NCOA1 TOP6BL EIF4A2 MPI CR2 ZNF326 SNAPIN LTBP3 UBP1 ORC4 CASP7 SAT2 CWC25 AGTPBP1 PPM1A CPAP MTCP1 NRN1 CCAR1 FGFR1OP2 FUS TMEM263 KAT5 RASEF TOP3B IQCH TRMT2B MMS22L ZFAND4 TMPO VCAN SRP9 GPR157 SLC50A1 FANCI DPH7 SPG7 RAB9A PPP1R35 MFF PXMP2 POLB AP2M1 RAB1A LSM14A DPP9 RSRC2 RHOT1 ENPP5 FANCA PSPH EBPL PSMG1 RAD1 ENDOV SEPSECS ZNF559-ZNF177 MYO5B HEATR3 PCCA NIN VTI1B TIMM8B CCDC14 HPS1 TSEN15 RECQL RBM23 RASSF3 PDE9A ELP2 PPP4R3B BCORL1 BROX AFDN MBD1 PTPN13 TUT4 TPD52L1 MMAB RBM6 EMC8 DNAJC5 DNAJC7 MAX THNSL2 ABCC10 AKR1A1 SUGP2 RPUSD3 NDUFAF2 FAM133B HAPLN3 SLC3A2 ASPH CSNK1D PTPMT1 CSNK1E NEMP1 ZNF529 OCIAD2 DHX34 GPBP1 TATDN2 PTCD3 CPM RBM5 IL17RE FANCM UBE2G2 PAM16 MYO19 MRPL43 EEF1B2 SLC48A1 BKGD CEP72 CELF1 FAM193B ZHX1 RBM34 EFL1 MAEA ACTN4 UNK ABRAXAS1 CNIH4 DNAJC10 ZNF3 TMEM234 ATP5F1C SNX15 SEC11A NEU3 STK33 UBE2R2 RAD51C MTFR1L MRPL48 NSD2 SUOX KCTD15 FAM219B EPHA10 SLC35D2 TYK2 MARK3 MCOLN3 HMMR BRSK2 ZNF664 SRSF3 APLP2 SLC2A8 IMPA2 UFD1 CARM1 WDR35 ANKRD9 MRPL55 CFAP119 CENPT CDC16 ATAD5 SMAD4 VAPB HNRNPD BBS5 ASPM CDC25B TMEM94 SF1 PIGQ CNEP1R1 NVL STK25 RUFY1 PLEKHG2 POLA1 UBE2D1 RBM3 ADGRB2 ACIN1 MICOS10-NBL1 ASIC3 MARVELD2 ARID3B UBE2B NEIL1 GET1 ZNF518A ARHGAP21 DNAJC19 SON ZC3H14 UVSSA GEMIN6 CEP68 CMC2 CDC45 LSM14B QRICH1 ADD3 HMGN3 ZSWIM7 N4BP1 PAQR3 IMMP1L ALKBH3 HES7 KIF23 FLNA ANKRD49 PRRC2C PPFIA1 SLK IKBKB PACSIN2 FAHD2A EZH2 DNAAF2 EFNA5 SNAP23 DDB2 SYT14 TRNAU1AP HNRNPH1 IFTAP PPP4R1 TTLL7 CHKA TTC6 DENND10 BCL2L13 CRYL1 SRRM1 BCLAF1 SLC9D1 USP10 SLC71A2 SUPT16H RAB25 PKD2 RTN4 CCDC18 FUZ ARHGAP23 MRRF LUC7L3 LYPLA1 TEX30 METTL15 SPART SGSH SLC44A3 CPNE1 MEIS2 EXOC6 TOP1MT BUD23 JMJD8 POLG ARHGAP39 VCL TRIM35 ZNF618 FDPS PDE8B SRSF2 REV1 NTMT1 CRELD1 TMEM41A SYNE2 HNRNPM SMC4 PHPT1 SIM2 TIPIN ZMPSTE24 UBE2V1 VPS26A C6orf141 CAPN7 L3MBTL4 UBXN6 SLC25A33 DDX5 LACC1 PARP8 FGFR1 TERF1 AFMID NUCB2 POMT2 PDK1 STK38L SPAG9 GOLGA4 SRRM2 DHX30 NAXD ZNF300 MAP2K7 RIC3 CAMTA1 GOLIM4 PPDPF RARS2 KLHL2 HELZ POFUT2 RAD52 GRB10 CENPE EPB41 EIF4G2 RCC1 XRCC3 JARID2 AURKA ERICH1 RDH13 BCOR MAP3K6 SAP30BP DPM1 BOD1 ZNF410 DCUN1D5 ARFGAP1 SNX14 ZFR B9D1 YBX3 VWDE STX16 URI1 TSR3 PRPF39 COL13A1 PARL NCOR1 ZNF7 ENOPH1 SMAD7 POLDIP3 FHOD3 INF2 ECT2 ARPC4 SNRNP25 KLC1 ZNF140 CADM1 ELAVL2 NSRP1 CHEK1 HDAC7 WDR62 MRPL1 SMARCC2 APPL1 AGFG2 SENP5 RLIG1 FAM221A NME4 XPO1 HOMEZ VPS4B ANKRD6 METTL27 KATNBL1 ACOT9 AXIN1 SGSM2 TMEM126A TMEM106C PRR5L NMT2 RPS24 NPEPPS NADSYN1 TAF11 PRDM2 TIMMDC1 SREBF1 COG4 ITCH SMARCA1 P4HA1 PWWP2A SGCE LATS1 NEK1 RFFL UQCC6 DAZAP1 MAPK8 C5orf34 ADGRG6 HNRNPR METTL26 TSG101 PSPC1 MRPS2 UBTF U2SURP ZNF207 RBM41 PPIL3 CDK5RAP2 COPS3 SYCP2L ACACA SMG7 UQCRB WDR45B NOP56 ZNF559 SPATA18 ZNF711 RTN3 GPBP1L1 UBA2 PLD3 CDC25A IFT172 SCML1 EXOC7 SMARCD1 CHD6 BECN1 PKM IDI1 BPTF CCDC112 FAM184A SLC4A11 SHMT2 SLC75A1 TCTN1 B3GALNT2 COPB2 DZIP1L USP8 SETD3 AP1S2 PDE8A CEP57L1 GRB7 ANXA11 TRIM11 MACF1 LMAN2L FN1 ABHD10 MNAT1 RFC5 C1orf52 NOP58 WDR45 ATAD3B ENOSF1 NEIL3 BICRAL PALM FNIP2 UBE2E1 XPO7 MRPS18C VEZT GORAB MLLT3 RANBP3 SRSF1 MON1A NUP54 NAE1 ARNT FERRY3 ATXN3 COL4A4 HRAS SUZ12 STAC TEAD1 PSMA3 HDAC1 WHR1 DMAP1 ZNF507 WWP1 NASP DHX9 PACRGL SH3BP2 NDRG4 TTL SGCB SRSF7 OS9 HSDL2 NDUFV3 PPP6R3 TRAPPC12 CLSTN1 IRF3 INTS6L WDHD1 PIKFYVE GLB1 ZFAND1 SH3YL1 TARBP2 PARP6 NAT9 ADPGK EML6 SLC9A7 AGTRAP TELO2 SREBF2 GSS DCAF4 CXXC1 SLIT2 PXDC1 PRP4K PDK3 POLE2 LRRC75B ST3GAL6 ZNF225 LCORL ADGRL2 ALG13 UBXN11 PUSL1 SCRIB ST3GAL1 EIF4H VPS41 KIAA0753 RPL17 CSNK2A1 PIGP CHAF1A DLGAP5 BMAL2 CENPU MVD ASNS CCDC34 EOGT SETD4 TCF3 SDHAF3 ACAP3 DEDD2 GTPBP10 ATP1B3 RERE ZNF707 ACYP1 SLC25A29 MAZ DIS3 FIS1 KDM6A PNISR MGME1 AGRN EED THOC5 BRD10 PPP1R13B PPP6C CDK2 SAT1 KXD1 PRELID3B PSMG4 RIBC1 CSPP1 INIP SLC44A1 SREK1IP1 WAC PPHLN1 WNK1 DENND4A MAP3K4 DPCD ZNF43 METTL6 BBS4 DBR1 TMEM218 ARHGAP12 MPC1 GPR155 SPTAN1 KTN1 NUP58

Column: EMBR-24-e55345-s012.xlsx-A3SS_NEAT1-Unnamed_1
Caption: ARID1A and ARID1B, respectively, as compared to the scramble siRNA‐treated cells (Fig 5G; Dataset **EV6**)  Dataset EV6  Click here for additional data file
Genes (189): NEO1 UBE2I DMKN EGLN1 KRTCAP2 ITGB1BP1 TIAL1 CNTROB CTNNB1 SERF2 HDAC8 PPP1R9B WDR75 IDE CENPO PFN2 IDH3A ZNF226 MINK1 ALDH1L2 BROX RANBP3 EBF3 CARS2 VPS26C CLINT1 PRKAG2 ERI2 EIF4B MYO19 AKT2 DDX5 CENPA DDX3X ZNF76 EML5 MOV10 AUP1 CDC27 NPEPPS BPHL ZNF618 DNAJC17 PABPC4 EFEMP2 UBE2D3 ZNF302 CELSR1 DDX39A C21orf58 FAM3A MALT1 SHMT2 NONO SKIC8 RBM39 EMC9 SCYL1 TRA2A CCNL2 ACO2 ZC3H14 STK38L OSGEP STRN4 RTCA VEZT METTL17 SERBP1 ZNF655 HAAO MARK3 INTS11 RBM23 GHDC HAUS4 STXBP1 BRD9 HNRNPA2B1 SUGP1 IRF3 POLG ZNF711 NSD2 PPP2R2D WDR45B MORF4L2 NOC2L PSMD2 DHDDS TAF1D RPL22L1 MTFR1L LAS1L RACK1 SMTN RPAIN SIPA1L1 SIRT2 RAD23A ARFGAP1 FAM135A ZNF138 RANGAP1 FAM111A BLM GIT2 OFD1 DMAP1 NPRL2 WSB1 HARS2 NAP1L4 MIGA2 REXO2 SLC27A1 TRMU LRRC75B LARS1 AP3B2 SPG7 RNASET2 FBXO17 QKI ACADVL CHMP1A PAF1 FGFR1 SUPT7L WDR54 FKBP8 TRIM16 SNAP23 PAQR6 ABCD4 E4F1 SSBP2 MECOM NFATC4 HGS DGKA CEP70 CLK4 ZBED1 APRT STK36 CPSF4 EXOSC8 NAGK BARD1 SPEG DNAJC10 RHOT2 SNX5 RHBDF1 RPS7 PHPT1 XPNPEP1 SLC29A1 YY1AP1 LBR ELOVL1 SRSF5 CASC3 ZMYM6 POMT1 TNPO2 TKT COMMD4 VPS51 TMX2 ADCY6 MED24 PCGF3 TACC3 AP1G2 TUBA1B HDAC7 PABIR2 GFUS WDR27 DDX11 ZNF24 ETAA1 DPH1 TUBGCP2 NSFL1C PRR13 SLC37A3

Column: EMBR-24-e55345-s012.xlsx-A3SS_NEAT1-Unnamed_2
Caption: ARID1A and ARID1B, respectively, as compared to the scramble siRNA‐treated cells (Fig 5G; Dataset **EV6**)  Dataset EV6  Click here for additional data file
Genes (190): PRKAG2 HNRNPA2B1 NSD2 CENPA TUBGCP2 CYP2D7 EXOSC8 ZNF76 DGKA NOC2L EMC9 SMTN CNTROB ARFGAP1 DMKN RNASET2 ZNF711 CTNNB1 TIAL1 FBXO17 GFUS BARD1 CEP70 DDX3X RHOT2 ZNF618 WDR27 CARS2 DNAJC10 DDX5 RAD23A ACO2 PHPT1 INTS11 MALT1 WDR45B MTFR1L BRD9 BPHL PAQR6 CENPO TNPO2 CDC27 ZMYM6 SNX5 BLM C21orf58 TRMU HDAC8 DDX39A ITGB1BP1 SPEG REXO2 QKI SSBP2 NFATC4 CHMP1A PPP2R2D STXBP1 SKIC8 UBE2I VPS26C EGLN1 PABIR2 AP1G2 SRSF5 TAF1D HAUS4 XPNPEP1 EML5 WDR54 YY1AP1 ACADVL ADCY6 PAF1 TMX2 NSFL1C AKT2 FAM135A EBF3 SIPA1L1 OSGEP CPSF4 ZNF138 FGFR1 DNAJC17 NONO MOV10 DDX11 SERBP1 HAAO BROX MED24 EFEMP2 RPS7 CLINT1 IRF3 RBM23 APRT ABCD4 FAM111A NAGK ELOVL1 ZNF302 RPL22L1 CCNL2 EIF4B MINK1 PSMD2 ALDH1L2 ZC3H14 NPEPPS CASC3 ZNF655 SHMT2 SERF2 ZNF226 GHDC SIRT2 HDAC7 FKBP8 MORF4L2 MYO19 COMMD4 RANGAP1 FAM3A POMT1 VPS51 PRR13 PCGF3 IDH3A E4F1 STK36 UBE2D3 WSB1 STK38L NAP1L4 CELSR1 ERI2 AUP1 SUPT7L TACC3 MARK3 POLG STRN4 CLK4 ETAA1 RANBP3 OFD1 MIGA2 RBM39 LRRC75B GIT2 IDE AP3B2 DPH1 RTCA HGS KRTCAP2 TRIM16 SLC29A1 ZNF24 SCYL1 NEO1 PABPC4 TRA2A LARS1 SPG7 HARS2 PFN2 ZBED1 METTL17 NPRL2 LAS1L MECOM SLC37A3 DHDDS DMAP1 RPAIN SUGP1 VEZT SNAP23 SLC27A1 TUBA1B RHBDF1 PPP1R9B LBR TKT RACK1 WDR75

Column: EMBR-24-e55345-s012.xlsx-A5SS_NEAT1-Unnamed_1; EMBR-24-e55345-s012.xlsx-A5SS_NEAT1-Unnamed_2
Caption: ARID1A and ARID1B, respectively, as compared to the scramble siRNA‐treated cells (Fig 5G; Dataset **EV6**)  Dataset EV6  Click here for additional data file
Genes (199): ATXN2L GLOD4 RPL35A CHD8 DDX19A HNRNPH1 UBE3A FN3KRP PAX6 EYA4 UMPS MAP3K9 MRPL21 TRMT2B CIT IRF3 CCDC120 ITPR1 STAT2 TSC2 IVD NCBP3 KAT2A WHR1 CENPT PLD3 ENGASE MRPL55 PTGES3 LZTR1 RAD52 SMC4 LAS1L ZWINT NOP56 STAT3 NAALAD2 MDK NUP98 RHOT2 PILRB ZNF606 FKBP1B INTS11 FBXL19 ARHGAP26 ELP1 BIVM CWC25 UBAP2L RDH13 ZNF527 GUK1 CNTROB SF3B1 NDUFS2 YY1AP1 DCUN1D4 DDX56 ZFAND1 FKTN HNRNPC HMBS NT5C DDX51 PPIH ABHD3 NDRG1 HNRNPA1 OCIAD1 MTCH1 RPL10A EXOC3 DAP3 EIF2B5 NELFCD CENPX MARK2 WDR90 ESRP1 NPRL2 UFD1 BOC SPG7 RAB15 ERCC3 ABCD4 THOC2 ZNF266 LIG1 ZNF202 PAXBP1 ZC3HAV1 CDK5RAP3 HMGN2 CCDC66 KREMEN1 DMKN AUTS2 EXOSC10 NCBP2 POLR1C AKR1B1 SETD2 CNBP KLC1 WTAP NT5M BDH2 PCMT1 DPH7 ZNF384 PARN HEXD NDRG4 RPS12 ADISSP CLMN DYNC2I1 NPIPB5 POLG2 EEF1D SELENOW POP5 GET1 KDM6A NDUFAF7 DNAJC11 IL17RC ITPRID2 BCL2L11 SGCE PAIP1 FUZ ZMYND8 NPEPPS SSBP1 FBXW5 TARDBP ZNF558 MATR3 SRSF1 RPL21 MOK FOXN3 SAFB2 CDK20 ETF1 CHD4 HSF1 SKP2 BTAF1 TIA1 CABYR PPP2R2D ZNF195 CEP170 ASCC1 ANKRD13B HSD17B7 RPL13A MAGIX RBM3 BPTF PHRF1 ANAPC5 EWSR1 CIAO3 UBE2N FKBP10 RACK1 GSK3A GPRASP3 SYN2 PARP6 MALT1 RPL7L1 GABPB1 CLN6 PFKM SMARCB1 SUV39H2 DDX46 CLCC1 OSGEP RPS3 BZW2 EMC1 NDUFA10 WDR73 IMPA2 UBE2J2 COCH OS9 PABPC4 CTSH ZMYM3 FBXO9 THOC5

Column: EMBR-24-e55345-s012.xlsx-MXE_NEAT1-Unnamed_1
Caption: ARID1A and ARID1B, respectively, as compared to the scramble siRNA‐treated cells (Fig 5G; Dataset **EV6**)  Dataset EV6  Click here for additional data file
Genes (133): P4HA1 NONO CACNB4 WARS1 RBM39 DHX30 RBM23 ELP2 RCC2 PSAP MYO19 DENND2B HNRNPD PAQR3 PIGP HMGN1 CTNND1 RRP12 LSM14B ACP1 FKBP10 DMKN PPP1R1C METTL6 EIF4A2 ICMT ENDOV ELL2 ZBTB21 TBC1D5 ACAP3 TMEM259 CNTROB PARN CAPN7 TAF1C TMEM116 CDC25B JTB SRSF3 LCORL SAXO6 FGFR2 DOCK9 DGUOK MRRF BLOC1S5 ANXA2 HMGN2 MYSM1 MIB2 CSNK2A1 CBY1 ACO2 SEPTIN2 FAM135A MRPL55 SLC35E3 ATXN3 ENTR1 CCDC14 PNPLA2 CRPPA ABCD4 CLIC2 ATE1 LRTOMT ZMYND8 HNRNPA2B1 COMMD3 FBXL2 KIF23 LUC7L MDM2 AFMID GIT2 LGR6 FHIT PKM MCM8 MYBL2 FGFR1 RSPH4A TRIM16 SPATS2L PPIL3 AFG3L2 CTNS TCF3 UBE2F CENPU LIG1 RBBP7 ACOT9 RDM1 ELP1 ATP13A3 PIGF CNOT2 VCAN TAF1D MACROH2A1 FYN COMMD6 ANKRD13A RBM6 NDUFA10 CENPO DTYMK GINS1 ZNF711 PCM1 RPL10A HNRNPC CASK SMG7 OFD1 SLC50A1 MORF4L2 MAPK14 TBCE MALT1 METTL17 NOP53 ATXN2 RNF146 OCIAD1 BBOF1 DDX3X TTC23 RPS7 P3H4 SMC4

Column: EMBR-24-e55345-s012.xlsx-MXE_NEAT1-Unnamed_2
Caption: ARID1A and ARID1B, respectively, as compared to the scramble siRNA‐treated cells (Fig 5G; Dataset **EV6**)  Dataset EV6  Click here for additional data file
Genes (133): ANXA2 NOP53 RSPH4A GINS1 DOCK9 WARS1 CBY1 MRRF TMEM259 CAPN7 RDM1 MALT1 ATP13A3 ACOT9 COMMD6 SMC4 DENND2B CDC25B HNRNPD BLOC1S5 DTYMK BBOF1 FBXL2 CRPPA DGUOK AFMID MYSM1 PPIL3 LGR6 TAF1C ZNF711 RBM6 ELP1 PKM DDX3X TTC23 MDM2 EIF4A2 NDUFA10 RRP12 JTB FYN CNOT2 FKBP10 ELP2 METTL6 PARN RPS7 TCF3 MAPK14 LIG1 ENDOV MACROH2A1 ABCD4 ANKRD13A RPL10A MRPL55 ELL2 HMGN1 TRIM16 COMMD3 MCM8 MYBL2 METTL17 RNF146 DMKN RBM23 MIB2 SMG7 MORF4L2 OFD1 AFG3L2 ACP1 CENPU ATXN2 CNTROB CTNS TBC1D5 TAF1D PCM1 P4HA1 PIGF ACAP3 SPATS2L CTNND1 VCAN UBE2F FGFR1 MYO19 CACNB4 HNRNPA2B1 P3H4 CCDC14 RBBP7 LUC7L GIT2 NONO SLC35E3 CSNK2A1 TMEM116 FAM135A PIGP FGFR2 MATR3 PAQR3 SAXO6 ICMT CLIC2 LCORL SLC50A1 HNRNPC PSAP ACO2 CENPO SRSF3 ATXN3 OCIAD1 HMGN2 ATE1 ZBTB21 PNPLA2 CASK LSM14B PPP1R1C FHIT RBM39 TBCE KIF23 ZMYND8 RCC2 DHX30 ENTR1 SEPTIN2

Column: EMBR-24-e55345-s012.xlsx-RI_NEAT1-Unnamed_1
Caption: ARID1A and ARID1B, respectively, as compared to the scramble siRNA‐treated cells (Fig 5G; Dataset **EV6**)  Dataset EV6  Click here for additional data file
Genes (702): AK2 VCP EMD CSNK1D RHOT2 ZMIZ2 B3GALNT1 SLC25A3 TRIM28 RABGGTA NEIL1 P3H1 PQBP1 ATG16L2 USP14 TJP2 MAPK12 TTC19 SNRPA1 MRPL28 RAB15 MOV10 RTTN TMEM126B EIF3M RPL10 STAT2 AQR MARCHF6 KRIT1 GPS1 EFCAB14 SIRT7 FAM133B UBQLN1 BCL3 YWHAB MCRIP1 MSL3 EXOSC9 GCA NPEPPS SGSM3 RAB24 BMI1 S100A13 AUP1 CAPN2 NONO SYNE3 CERS4 VPS28 LPCAT4 RNF213 L3MBTL2 DPH1 SNRNP25 GSS TONSL CDK5RAP3 HNRNPH1 DDX51 DNHD1 COMMD4 PLEKHA1 SRSF1 GMPPA GGNBP2 FAM219B DDX46 PMPCA GTPBP3 TBCE REPS1 DCAF13 SLC37A4 CXXC1 ENO2 CCNK SRRM1 HSPD1 UGP2 RAD52 EXOSC3 GDAP1 KHDC4 MED17 SMYD2 SF1 NDRG4 SF3A2 TMEM80 TOP3B OGT CTSH HLA-B ALKBH6 U2AF1 ZDHHC13 WDR19 CLTCL1 IFT172 NEK9 DNAJC7 TIMM21 GUK1 TOX4 CCAR2 DDX39B SAT2 NAT9 TAF1C ADSL SLC22A5 MUS81 LZTR1 CTC1 JTB HNRNPU ZFC3H1 FLNA POLR1C POLG STARD3 AAMP PSMD13 CIRBP DVL3 AP1G2 SREBF1 CTSC GTF3C1 OAZ1 SLC35B1 PSRC1 RRP12 PCSK7 PLCB2 ATAD3B NUBP2 ATP5PO ACAD10 B4GALNT3 UBR1 KDM3A STX4 PEX1 MPV17 COMMD3 ESPL1 CDCA7 AXIN1 ADAM9 CPSF7 PRRC2A IDI1 NGLY1 NXF1 NR2C2 BRAT1 COG2 L3MBTL1 OTUB1 EXOSC2 COPS5 PNPO ELAC2 DDX3X GTF2H4 RNF126 RNH1 CWC15 BLTP2 RFNG DENND5A RIOK3 GOLGA2 TRIP6 FKBP2 CNTROB HMGN1 SPAG5 PRC1 PLEKHG5 PCYT2 NR2C1 METTL17 NUP85 YBX3 GTPBP2 MAT2A SETDB1 TRIM33 CACNB4 NOP2 RBMX GAK TTC31 SLC29A1 DBNL CNBP PSMC2 LARS1 PHPT1 KIZ NT5C2 NKTR MFF PTBP2 PIDD1 UNC45A AAAS MTG1 STOML2 ATP13A1 CYP4V2 EIF4A1 SELENBP1 EXOC3 AP3D1 DGKA CFAP20 MAP3K7 CLPTM1L NPR2 MED23 APTX DNAJC11 INTS11 PSME2 TRIM41 XPNPEP1 TPP2 RBM45 RPL10A ZNF248 SSB SRSF7 MTA1 CIAO1 CTNNB1 CLN3 IBTK SPECC1L MED25 DDX11 PELP1 SFT2D1 ACO2 NELFCD PIAS3 NOC3L MMS22L VPS13D ELP1 PACS2 PFKL TAMM41 CLPP RPAP1 GARS1 ANAPC5 PTCD3 CPT1B NSMAF ARGLU1 ARHGEF4 PCNX2 ERCC3 HCFC1R1 SFI1 DAPK1 HGS TBC1D20 PHB2 EXOSC8 LAMP1 CHRNB1 CENPV MRPS22 STING1 ABCD4 ARL16 CEP290 FAM135A SMARCC2 SAMHD1 LIME1 SLC27A1 CEP95 RPAIN PITRM1 DMKN APBB1 NECAP2 NUCLEOLIN ATR ECI2 TCF25 DNAJB12 AP3B2 TRPV6 KCNAB2 IKBKB EHMT1 DDX5 NDUFV1 JAK1 BRF1 TAB3 THOP1 ITGB1 PSMD4 AASS NDUFS2 GPS2 NACA BHLHE40 GLS2 CERS2 LIMS2 FZD6 CD151 SMARCE1 WDR73 RBM39 HARS1 PSMC1 HLA-F DUS4L-BCAP29 PNISR MTCH1 MICU2 KLC2 NARS1 NDUFA10 EFEMP2 EFTUD2 EIF4G2 UNC119 PTGES2 CPLANE1 PCYT1A TSLIG2 SPTAN1 SETD5 SCFD1 ZNF76 TCF4 RPL18A USP42 CELF2 MARS1 QTRT1 DDB2 ETV4 ZFAND1 NSMF PSMB4 HMG20B GALT ADARB1 HDAC7 CAST THAP7 EWSR1 NAA10 TAFAZZIN TSNAXIP1 FTH1 PFDN5 PTK7 ZWINT TRIP10 CFAP69 CCNL2 DNMT1 STARD5 ACP2 NMT1 CARS1 PABPC1 HPS4 PNPT1 RBM5 KRI1 EIF5 SF3B1 LLGL1 POMT1 CELSR1 CDK10 PHIP CLMN CHD6 MAT2B NUP54 AARS1 MACF1 PICK1 TTC14 ZNF383 SMARCB1 SGTA RBM8A DVL2 DDX1 ERLIN1 PSMA4 PABPC4 TXNRD2 TUBGCP6 ATXN2L RNASEH2B MYO9B DCTN2 CASP2 NOP56 RBM6 EIF3E PPP5C PRPF39 MAGED2 HNRNPM CUTA SNAP23 FGFR1 PHF12 COLEC12 DSN1 HNRNPA3 LONP1 CHD4 C1orf174 IFT140 LAMB1 MCM7 DNAJA3 SPG7 PTMA ZMYM5 CCNDBP1 FSAF1 DDX41 MCRS1 AKAP8L RNF123 SLC33A1 CFAP410 NPC1 PPIL2 CDC42SE1 CSK DDX47 TBK1 USF2 RPS11 HDAC6 DDX17 FTSJ1 SKIC2 BECN1 AKT1 ZFYVE19 MTMR2 CENPX CC2D1B DKC1 SMPD4 PSMC4 EIF4A2 COQ8A AKT2 SKP2 XPOT FAM50A CLK3 CBARP TIAL1 PNCK ILF3 OGFOD2 RACK1 PI4KA RHBDF2 DGCR8 KDM6A ZSWIM7 GRSF1 MLXIP THOC1 MAGOHB E4F1 SERAC1 RPGR POP5 DZIP3 HNRNPA2B1 ZC3H14 CDK2 KDM5C CDC23 COPA TRIM2 MLX EIF2B5 HSD17B4 DDX39A RUVBL2 RPP30 RBM25 CSNK2A1 ARHGAP21 PODXL SAMD4A QRICH1 CNOT3 KAZN SAFB NUMA1 TAF1D DDX55 ILKAP COMMD7 ASAH1 MLF2 NECAP1 HDAC3 DYNC1H1 ABCC10 PRP4K EFCAB7 ELMO2 GLG1 FLT4 HNRNPL DUS1L DNM1 CPNE1 BRD2 UBE2T PPME1 MARK2 GGA3 GRK2 CCDC150 TMEM259 GBF1 ORC2 TRNAU1AP SRSF5 PISD CDCA3 DPM2 ZFPL1 NAGK OSBPL2 ZNF160 VIM RPS9 ZCCHC8 IL17RC STUB1 LDLRAP1 SMTN CCDC88A RCCD1 ADCY6 NARF ARFGAP1 CD46 KDM5B HSPA9 RANBP1 ANKRD13B PDXDC1 EYA1 SUN1 AMT USP16 CIT SRSF2 TRMT13 WDR6 BCKDK CENPT PPIG C1R ZNF232 NOL8 WDR11 SMIM43 ADM LAS1L SASS6 ABCF3 GRM4 NCAPH2 ARL6IP4 BAP1 YARS1 CHD8 MKRN1 CUL9 FAM76B KPNB1 ZSWIM8 NMRK1 PREB SLC7A6 MAU2 GLB1L3 HMGN2 DCTN1 EEF1D C9orf72 TSC2 FADS3 CAMK1 TMUB2 SREK1 CDC37 PNP TNFRSF25 MBD1 ISYNA1 JAG1 STX18 MAN2C1 RIOK1 CCDC82 NOL11 COPB2 PAN2 INTS3 NGDN DLG1 DPF1 STARD3NL ARHGEF1 MKS1 ADAR PFAS RPS27L GLA NFATC4 GNL3 RPL17 TSPAN31 KAT6B MATR3 MAN2A2 TPCN1 FTSJ3 IDE PLEKHG3 AKR1B1 PRMT5 SH3BP2 PFKM WAC DHX57 FBXO9 U2AF1L4 CCDC14 PIGA CLCN7 RPS6KB1 MAEA RPL3 FASTK QARS1 NAA25 MEN1 ANKZF1 ACAD11 RNF220 RELA PPIE RPS6KB2 TPM1 LEMD2 P3H3 SUPT7L DMTN HSF1 BDH2 ITPRID2 CHTOP ILK METTL4 UCHL1 PSEN2 SCARB1 EIF3B PSMC5 COP1 TRO HMBS ARAP1 SHMT2 IMPDH2

Column: EMBR-24-e55345-s012.xlsx-RI_NEAT1-Unnamed_2
Caption: ARID1A and ARID1B, respectively, as compared to the scramble siRNA‐treated cells (Fig 5G; Dataset **EV6**)  Dataset EV6  Click here for additional data file
Genes (701): PPP5C RAD52 SMPD4 FTH1 HPS4 P3H3 PCSK7 RFNG DDX39B MTMR2 SRSF1 HMGN2 COQ8A KDM3A RHOT2 GTF2H4 AP3D1 SRSF2 GBF1 NR2C2 HDAC7 PFKL ACAD10 AMT ARAP1 SETD5 IKBKB TTC31 PABPC1 PITRM1 ACP2 RABGGTA POP5 USF2 BRF1 MTG1 CNOT3 CFAP410 ARFGAP1 HMG20B TOP3B NUBP2 ADAR EXOSC2 HLA-F RBM45 ABCD4 SKP2 TRIP10 PSMC1 GALT DDX17 BMI1 COPA GRSF1 DAPK1 COPB2 FBXO9 BRD2 AXIN1 EIF3M TIAL1 NMRK1 PACS2 SGSM3 P3H1 POMT1 RPAP1 ARHGAP21 APBB1 SPECC1L KPNB1 EXOSC8 FASTK ZFAND1 SLC25A3 SLC33A1 MLX ELAC2 CDK2 SLC29A1 ARGLU1 CSNK1D GRM4 CENPT PSEN2 CCNL2 TMEM259 NUP54 MRPS22 CLPTM1L ADARB1 RELA IL17RC INTS3 ZSWIM8 SREK1 STX4 WDR11 MARCHF6 B4GALNT3 RBM8A CWC15 CUL9 DDB2 CIT EYA1 NUP85 CDK5RAP3 PMPCA CEP290 COMMD3 RHBDF2 DENND5A PSMB4 HGS GAK ANKRD13B PABPC4 STARD3NL CDC37 GNL3 SAMD4A NAGK IFT140 PLEKHG5 BLTP2 NOL11 DNAJA3 RIOK3 RAB15 TCF25 GTPBP2 CASP2 SRSF5 PSMD13 SCFD1 ATG16L2 ILF3 FAM135A TXNRD2 HLA-B NPC1 ATR PDXDC1 MPV17 HSD17B4 BECN1 CFAP20 MLF2 TSPAN31 RUVBL2 EFCAB14 PPIG L3MBTL1 RPL3 KHDC4 KDM5B HSPD1 GUK1 WDR73 MTCH1 PTCD3 DDX39A RBMX YARS1 TRIM2 HMBS CAMK1 SPG7 GOLGA2 PTGES2 MAP3K7 BCL3 AKR1B1 DGKA DYNC1H1 THAP7 NDUFV1 DMTN PSMA4 UNC45A ADM HARS1 PRMT5 REPS1 QARS1 WDR6 CPNE1 ATAD3B CNBP RNH1 MAPK12 FTSJ3 RNF220 NPR2 HNRNPU MED25 EHMT1 OAZ1 DPH1 LARS1 DZIP3 DNHD1 SMARCE1 DDX3X IDE THOP1 COP1 SETDB1 VPS13D CELF2 PSMD4 MATR3 DCTN2 PSMC2 UBR1 CENPV XPOT PRRC2A UCHL1 CXXC1 S100A13 SUPT7L ILK NPEPPS RBM25 RAB24 AAMP NT5C2 OGT TPCN1 YBX3 AP1G2 MED23 ELMO2 NACA NAA10 LDLRAP1 PFKM ILKAP DDX55 ZFPL1 ABCF3 WAC SYNE3 RPAIN PNPO ESPL1 ZDHHC13 AP3B2 DVL3 DHX57 MARK2 SF3B1 ETV4 CARS1 ENO2 DDX46 CLCN7 CHD8 FGFR1 RNF126 RNF213 NR2C1 TBC1D20 ANAPC5 GLS2 PRC1 PNP PHPT1 CIRBP TSNAXIP1 TOX4 KIZ MAEA STX18 COPS5 ZNF232 INTS11 FAM133B PCNX2 MMS22L PLCB2 CCNDBP1 U2AF1L4 PTBP2 HDAC3 SNRPA1 GPS1 SF3A2 ZFYVE19 LZTR1 MFF CENPX ARHGEF1 WDR19 AUP1 AARS1 NDRG4 FZD6 HNRNPA3 PCYT1A CLTCL1 MAU2 UGP2 TMUB2 PICK1 DDX51 LONP1 NAT9 TAMM41 MAGOHB MARS1 USP42 HDAC6 CSNK2A1 EIF3B ORC2 CHD4 KRIT1 CHTOP GLG1 PPME1 HSPA9 STARD3 DDX47 CUTA CPT1B PRP4K GTF3C1 NGLY1 U2AF1 DBNL RPL10A STING1 RPS6KB1 EEF1D ATP13A1 ZNF383 GPS2 NDUFS2 UNC119 SMIM43 EIF5 CLK3 CCDC88A QTRT1 PPIE TMEM80 NARF RCCD1 CLN3 ASAH1 ZNF160 TTC19 SFI1 VIM CCNK DDX5 NECAP2 ZNF248 TRIM41 NONO CDC23 FTSJ1 AQR PISD ECI2 PFAS NDUFA10 CCAR2 SASS6 SNRNP25 SSB ADAM9 NKTR APTX MLXIP KAZN SH3BP2 PFDN5 SRSF7 RBM39 DUS1L SELENBP1 GMPPA MED17 NSMAF PNCK IBTK ERCC3 RACK1 AK2 CD46 FKBP2 EXOSC9 CDCA7 MSL3 PSMC4 METTL4 STOML2 CPSF7 EXOSC3 FLNA CTNNB1 ARL16 TNFRSF25 POLR1C CIAO1 MAT2B TBCE ZC3H14 TTC14 SLC35B1 GCA COG2 NARS1 DGCR8 ITGB1 PI4KA NOL8 MAT2A DCTN1 SLC7A6 EIF4A1 ATP5PO VPS28 SREBF1 NOP56 GARS1 LIMS2 NECAP1 CTSH NCAPH2 GLB1L3 SLC27A1 CERS2 MKS1 XPNPEP1 PSME2 FAM50A CDK10 HNRNPM HNRNPH1 CPLANE1 EIF3E RPL17 LLGL1 BAP1 KDM6A FLT4 CC2D1B DDX1 DMKN CTC1 COMMD4 AKAP8L ELP1 CSK DVL2 TSLIG2 ISYNA1 HCFC1R1 BHLHE40 RBM6 NSMF MCRIP1 ANKZF1 CHRNB1 ZSWIM7 SNAP23 PRPF39 SHMT2 HMGN1 SF1 DDX11 METTL17 STUB1 FADS3 JAK1 DPF1 CCDC82 TRPV6 C9orf72 RANBP1 E4F1 ADCY6 SAT2 CDCA3 PTMA TRMT13 CDC42SE1 NOP2 MAN2C1 TJP2 SRRM1 MRPL28 OTUB1 ITPRID2 KAT6B TRNAU1AP KLC2 POLG CFAP69 KDM5C MAN2A2 SLC22A5 MTA1 LPCAT4 PIDD1 TBK1 MOV10 GRK2 HNRNPL TPM1 CACNB4 ABCC10 ZFC3H1 EIF4A2 RNF123 LEMD2 TSC2 NUCLEOLIN RPS27L NEK9 PLEKHG3 AKT2 DLG1 UBE2T DNAJB12 CAST EXOC3 NAA25 C1R TPP2 AKT1 FSAF1 L3MBTL2 RTTN LAMP1 EFCAB7 CTSC EFEMP2 BRAT1 SPAG5 PLEKHA1 GDAP1 TMEM126B LAMB1 ARL6IP4 CBARP ALKBH6 ZMYM5 SGTA BCKDK DDX41 DUS4L-BCAP29 PTK7 RNASEH2B B3GALNT1 NGDN DCAF13 SLC37A4 SMARCB1 EIF4G2 CCDC150 ZNF76 SAFB SIRT7 CHD6 NELFCD SMTN GTPBP3 EWSR1 MCRS1 HSF1 ZMIZ2 RPL10 MUS81 TRO USP14 PEX1 JAG1 DNAJC11 MAGED2 DKC1 NFATC4 PIAS3 ERLIN1 CLMN PPIL2 NOC3L DNAJC7 TONSL TAB3 PNISR PHF12 VCP RPS11 MICU2 SPTAN1 TRIM33 JTB RIOK1 PSRC1 CYP4V2 TAF1D TAF1C TCF4 TRIP6 THOC1 RPS9 RPS6KB2 STARD5 PNPT1 QRICH1 HNRNPA2B1 ACAD11 MCM7 NUMA1 MKRN1 CERS4 BDH2 PIGA YWHAB RPP30 ARHGEF4 PREB NEIL1 UBQLN1 SKIC2 PQBP1 SMYD2 GGNBP2 ZCCHC8 NXF1 IDI1 MBD1 KCNAB2 C1orf174 PELP1 EFTUD2 GGA3 PODXL RPGR COMMD7 OSBPL2 IFT172 SMARCC2 DNMT1 FAM219B CD151 USP16 SFT2D1 GSS DNM1 DPM2 SAMHD1 ACO2 TUBGCP6 PHB2 DSN1 TIMM21 COLEC12 ADSL FAM76B RPL18A LIME1 CELSR1 TRIM28 PSMC5 ZWINT PHIP GLA EIF2B5 PAN2 RRP12 RBM5 PCYT2 SCARB1 CLPP AASS OGFOD2 MYO9B CEP95 NMT1 IMPDH2 MEN1 EMD CCDC14 LAS1L SERAC1 AAAS CAPN2 KRI1 CNTROB SUN1 MACF1 STAT2 ATXN2L
